Paper: PMC7475760
Source: Rummagene, which extracts columns of genes from supplementary tables. Genes are given as human symbols even where the study used another organism, and not in the table's order.

Column: MI2020-6473858.nxml--Primers
Genes (7): BSG, IL17A, IL1B, IL6, MMP13, MMP3, MMP9
